Paper: PMC10749962 (part 3 of 7)
Gene lists read by software from the paper's tables and supplementary files (Rummagene). Names were converted to human gene symbols, whatever the organism studied; row order is not kept.

Column: Table_1.xlsx-Table_S4-Unnamed_10
Caption: 1A  from GSE155698 (24). Based on canonical cell markers mentioned in Methods ( **Table S1**)  Click here for additional data file
Genes (257): PIM1, SQSTM1, IL7R, SERF2, GABARAP, PLAU, NUPR1, SERINC1, FN1, CD68, RALA, MAF, CTSD, RNF13, DSC2, HSPH1, A2M, HLA-DQA2, SLCO2B1, FAM107B, GRINA, EPHX1, MARCKS, MXD1, SLC2A1, MT1X, HLA-DQA1, PET100, SLAMF8, PRDX1, ZFYVE16, MAP3K2, HMOX1, CD9, CAPG, MT1E, C2, LGALS1, HEXB, LGALS3BP, GPNMB, CD84, IFI27L2, GM2A, BSG, FABP3, SEC14L1, ASAH1, ST13, OGA, P4HA1, CD74, FOLR2, CIRSR, MIF, TMEM176A, CIITA, TXNIP, SCD, CHIT1, HIF1A, NDUFA3, NRP1, CTSL, CD59, FCGR2A, BMP2K, CRIP1, MT1G, ITGAX, GLUL, PARP14, SLC44A1, ENPP2, ADAM8, BCAP31, TMEM176B, PLXDC2, HPS3, RAP2A, FCGR2B, CREBRF, CTSB, SPP1, ATP5ME, FOSL2, ZFAND5, ARL4C, IL2RA, SYNGR2, SERPINH1, VEGFB, TGFBI, JCHAIN, ATP6AP1, CLIP4, PMP22, TMEM51, VEGFA, PLD3, GPX3, LGMN, HLA-DMB, PLEKHB2, ADAMTSL4, BCAT1, CXCR4, HEXA, MOB3B, FNDC3B, INHBA, LCN2, CLK1, MSR1, ID3, ETS2, ACP5, IVNS1ABP, SOD2, F13A1, CANX, HLA-DRB5, CACYBP, HK2, C6orf62, BHLHE40, RNF145, UPP1, ATP5F1E, MXI1, PLAUR, OLR1, RNASE1, HILPDA, COX6B1, PDE4DIP, IGLL5, SLC15A3, SLC2A3, IFI27, ADM, DST, AVPI1, HSPB1, PEA15, HSPA1B, SLC40A1, NINJ1, SEC61G, GPI, RNASE6, CST7, PLA2G7, TNFRSF14, ADAM9, GPX4, TFRC, CD109, HLA-DRB1, LSP1, UGP2, CXCL2, CXCL8, SLC7A11, MRC1, COLEC12, TXN, CCL13, ABCA1, ERO1A, LAMP1, SLC16A3, SLC11A1, ARRDC3, TCEAL9, INF2, IL4I1, MMP9, CXCL3, S100B, BCL2L11, NICOL1, CSTB, ARHGAP18, FNDC3A, TMEM258, PDE4B, USF2, ISG15, CHMP1B, PTMS, HLA-DRA, ATP5MK, SLAMF9, MGAT1, WDFY1, ADCY3, ZNF331, HSPE1, IL3RA, SLC16A10, IL2RG, TIMP2, DNAJB1, HLA-DPA1, NABP1, ELOB, AMPD3, UBL5, NDRG1, FPR3, HLA-DPB1, PSAP, ZNF385A, HLA-DQB1, ROMO1, TNS1, CALR, UQCRQ, BEX3, COXFA4L3, VPS8, LAMP2, LGALS3, VAT1, GNS, GRN, LY6E, PIK3CB, PPDPF, MMP14, WIPF1, AP1B1, TPP1, CLEC2B, TMSB10, ABCG1, LIPA, SERINC2, CYSTM1, DAB2, ATOX1, QKI, OTOA, IL1RN, ALCAM, CREG1, SDC2, HSPA6, HLA-DOA, CTSC, YWHAH, IFI6, ERRFI1, ENO2, HSP90B1, HSP90AA1

Column: Table_1.xlsx-Table_S4-Unnamed_11
Caption: 1A  from GSE155698 (24). Based on canonical cell markers mentioned in Methods ( **Table S1**)  Click here for additional data file
Genes (181): GIMAP1, AIF1, JAML, CCL3L3, EIF3E, NACA, CCL4, CPPED1, TUBA1A, CTRB1, SERPINB1, CCL4L2, SFPQ, CDKN2D, KLK1, CLPS, KLF2, SLC25A3, ARHGDIB, GIMAP4, JDP2, CPB1, SEC11A, DDX21, CELA2B, PNLIP, CPA2, SYCN, GLRX, TKT, MIDN, S100A4, APRT, EEF1A1, C3AR1, CFP, IER3, CLEC12A, POU2F2, TSPO, EEF1B2, RBP7, CD14, C1QB, CORO1A, SLC7A7, RIPOR2, SERP1, CLIC1, DUSP6, LRRC25, HBB, EIF3L, MCL1, MTPN, EEF2, SLC1A3, S100A8, IL1B, STK17B, MEGF9, LIMD2, CD48, RAN, NUP214, TRIR, S100A9, ARPC1B, IER2, ICAM3, SSBP1, U2AF1, DUSP1, ZFP36, RGS19, GBP2, EIF3H, ARPC3, BIN2, SMAP2, FCGR1A, SERPINB9, EIF1, MNDA, JUNB, ACSL1, GIMAP7, CALHM6, PRSS1, AGTRAP, LST1, GADD45B, GCA, LMO2, CCL3, PRSS3, LGALS2, GLIPR1, FCN1, FPR1, CELA3B, NAAA, CTRB2, PARK7, PTPRE, CELA3A, FGL2, EEF1D, VCAN, CLEC4E, CEL, BTF3, PLAC8, EFHD2, BAZ1A, YWHAB, DYNLT1, C19orf38, CD163, PTPRC, EIF3G, PLIN2, CPA1, KDM6B, CD300E, GP2, SAP30, FKBP1A, LAMTOR1, FCGBP, YBX3, CSTA, S100A12, EIF3F, AMY2B, SRSF5, GMFG, JUND, PRELID1, REG1A, CDC42EP3, RHOB, C1orf162, EIF3K, CCND3, PNLIPRP1, CTRC, INS, SLC25A6, CELA2A, CD36, MYO1F, AMY2A, PLA2G1B, CCL3L1, H3-3A, VSIG4, RGS16, COTL1, IRF1, AREG, RHBDF2, NFKBIA, FKBP5, PRKCB, LYZ, MPEG1, KLF6, WASF2, AP1S2, BID, AOAH, NR4A1, RACK1, SPINK1, ASGR1, ACTG1, HCLS1, VSIR, BIN1, CTSS

Column: Table_1.xlsx-Table_S4-Unnamed_12
Caption: 1A  from GSE155698 (24). Based on canonical cell markers mentioned in Methods ( **Table S1**)  Click here for additional data file
Genes (221): CD22, UPP1, MAGED2, APOE, HLA-A, PBX1, PSME1, GNPTAB, STX3, TLE4, HSPA1A, GAPDH, SVOPL, DDX46, MBNL1, HLA-DRA, HLTF, DRAP1, TLK1, ATRX, ARL6IP5, LMO4, PAFAH1B1, ZBTB20, TGFBR2, PROCR, BAZ2B, PVALB, SLC4A2, ABCB8, GATAD1, RRBP1, CLCN3, SNX29, CADPS, PSMB8, FCER1A, CST3, SLFN5, SON, NCF4, TPSAB1, PIK3R1, BTN3A2, AGAP3, CDKN1C, TALDO1, TESPA1, LRP1, FNBP4, PPP1R14B, IFITM10, INKA1, EIF4A2, GATA2, MAST4, CYBA, EGR1, ATP2A3, SLC9A1, PRKCA, CCDC88A, H1-4, GMPR, PFN1, GRAP2, KLF3, SIL1, S100A11, H2AC6, DNAJB11, HES1, ALDH1A1, NCOA4, ACTR3, CLU, CDK15, ABRACL, PSMB3, VWA5A, LYL1, ALS2, GNAS, ROCK1, TNFAIP8, DYNLT5, LYN, ANKRD36C, ARHGEF12, GOLGA4, AP2M1, GTF2I, TESC, NKTR, FOXP1, TIMP3, MYH9, CPQ, AHNAK, CPA3, PGAM1, PTGS1, PEF1, TMSB4X, PTPN7, CXXC5, SH3BGRL3, NUDT14, GPR35, TIMP1, SPATS2L, HSP90AB1, OSBPL8, TPSG1, TSC22D1, TUT4, PDRG1, SKIL, GCSAML, DNAJA1, NUCB1, PSMB9, H1-3, BEX2, ENO1, CTSW, APOC1, USP48, PDCL, AKAP12, TMEM154, ACSL4, NEU1, HCST, TMBIM1, HADHA, PSME2, LAX1, VPS28, ABHD2, QPCT, KLF13, FAM111A, HS3ST1, PKM, CRISPLD2, GPR183, ATP1B1, EPB41L1, NSMCE1, NCF1, PMEPA1, FIS1, JUN, SRRM2, RSAD2, LTC4S, ALOX5, LIMS1, FLNB, NTRK1, CELF2, KLHL6, FBP1, FBXO34, CD81, LAPTM5, APOBR, RAD50, ABCC4, TMEM233, VAV3, HLA-C, PCM1, SLC45A3, MAML1, LASP1NB, CSF2RB, NIPBL, EPAS1, DEXI, CLNK, SMYD3, ATXN10, GSTT1, DPP7, DOCK11, LSM4, HSPD1, ATP6V1F, PLXNC1, TTI1, TMEM273, ARMH1, SLC18A2, HMGB1, UBE2L6, GSN, RSBN1L, TLN1, HOMER3, LAT, KCNH2, AKAP9, ADAM12, HSD17B12, POLD4, DENND11, CD63, SMDT1, LAT2, CD38, BPTF, SMAD7, MS4A2, SCAF11, KMT2C, ID2, FXYD5, BOD1L1, ARHGEF6

Column: Table_1.xlsx-Table_S4-Unnamed_13
Caption: 1A  from GSE155698 (24). Based on canonical cell markers mentioned in Methods ( **Table S1**)  Click here for additional data file
Genes (119): SNRPG, IDI1, NFKBIZ, NTM, LITAF, GSTM3, CD83, DAPL1, ARID5A, GABPB1, LEO1, BCL2A1, PRKX, RGS2, CTNNBL1, IFITM2, LMNA, ANXA1, BATF, PIM3, ICAM1, FDX1, SRGN, RHOH, NFKBID, ZNF706, C1orf56, IFNGR2, TPST2, HINT1, KLK11, OSBPL6, ANKRD9, CDKN1A, EHD1, BCL3, EDIL3, HPGD, PNMT, NFKB2, PLPP1, AP3S1, STX11, FTH1, ELOVL5, TPSG1, KRT1, SOCS3, ADCYAP1, TNFAIP3, HTRA1, CAVIN2, THBS1, AP1S3, ANKRD28, MIIP, SPSB1, CDC42, CEBPB, NR4A2, IL18R1, PHLDA2, SRSF2, KRT10, GNA15, SRSF3, DDIT4, CSF1, PRPS2, BIRC3, NFE2L2, TPM4, IFI16, CTSG, CREM, MT2A, CTTNBP2, NAMPT, CSRNP1, RAB27B, SYAP1, TNFRSF9, CHN2, LAPTM4A, PTGS2, MAPRE1, GPR65, UQCRFS1, DUSP11, REL, ZFP36L1, SRSF6, RHEX, MYADM, NDUFA6, WWC3, PGAP4, HNRNPH1, VMP1, ATF3, ELF1, PPP1CB, LMNB1, PRR5, SDCBP, SLA, RELB, PRXL2C, CMA1, SLC1A5, RASGEF1B, ALAS1, CPM, CD69, HDC, NFKB1, RD3, DNAJC1, SEC61B

Column: Table_1.xlsx-Table_S4-Unnamed_14
Caption: 1A  from GSE155698 (24). Based on canonical cell markers mentioned in Methods ( **Table S1**)  Click here for additional data file
Genes (277): RAB11FIP1, NUB1, TNF, GRIPAP1, EPSTI1, XAF1, ABI1, PLEKHO1, FAR1, UBR2, ARHGAP17, PRKCD, PRPF40A, ZNF217, PPT1, EMC6, HEXIM1, LAMTOR2, MEFV, PLXNB2, RHOQ, ADCY7, ELAVL1, IRF3, TUBB, TTC3, ADISSP, MPHOSPH8, NLRP1, CELF1, NAGK, PDCD4, ERBIN, CERT1, IKZF1, RB1CC1, EVI2B, NAA50, SETX, P2RY13, MIA3, RAB9A, FAM91A1, AGO4, PANK2, SLC2A6, PRKCB, DNAJC10, SMCHD1, RAD23B, CES1, ZKSCAN1, EWSR1, CYTH1, FAM174C, RECQL, LASP1, ZNF652, TXNRD1, RASSF3, CHMP3, SMAD5, N4BP2L2, POLR2L, FBXL5, GON4L, MRPS6, CEBPA, ZBTB44, SEC31A, NFAM1, TMEM33, GOLGB1, SAMD9, RABGAP1L, NRBP1, SP1, NOTCH2, SPG21, ECHDC1, DPP8, TNFAIP2, UTP6, CD47, FGD3, RAP2B, TP53, GIMAP8, MSL2, RFC1, CDC50A, LSM7, NFATC2IP, DMXL2, PPP1R9B, TBL1XR1, PCSK7, G3BP1, FRYL, CIB1, TLR6, KCTD12, AGO1, C12orf57, GRSF1, PYCARD, ZRANB2, CITED2, IL17RA, KIAA0513, ADAR, STING1, KCNE3, VCL, ACTR2, LRCH4, EIF3D, ST3GAL6, TNRC6B, PSMD2, ADD1, SSR3, NAA38, LNPEP, PARP8, HHEX, CFDP1, PPP3CA, TNRC18, CLTA, MEF2C, CYBB, PLXND1, COX14, LGALS8, NUDT3, WSB2, EVI2A, PCBP1, FCGR3A, TXNL4A, HIKESHI, CHD8, CX3CR1, USP25, RCBTB2, MAT2B, UFC1, RBL2, LPAR6, COPB2, SPN, WDR82, STEAP4, DAPP1, NARS1, PIK3AP1, WDR74, EML4, CD300LF, BAZ2A, DNAJB14, NBPF9, CREB1, NUP62, SNRNP200, SFT2D2, PDCD6IP, IPO7, TIPE2, MS4A7, CLTC, RNPEPL1, ATP5MJ, AHNAK, BRD10, STX7, SEPTIN9, UPP1, PRAM1, PHIP, FNBP1, STAT6, LFNG, ITCH, AKAP10, HP1BP3, IQGAP1, SMARCD2, APOL6, RAB10, SYK, EXOC1, ARID4A, ZMAT2, PLAAT3, ARHGAP4, ITGAL, ARID3A, HSD17B4, MORF4L1, OGFRL1, SNAP23, ARID1A, SMG1, MAP3K1, RNF213, HCAR3, RASSF4, PARP9, NAP1L1, BLTP1, XPO1, PCBP2, NUP50, TRAM1, DPYD, ATG16L2, PRR13, RASGRP4, MS4A6A, SNX10, MOB3A, NFE2, PBRM1, JAK2, CNOT2, FOXN3, SHANK3, RNF135, BICD2, RXRA, RASSF5, LYST, SET, PTBP3, NBR1, CNPY2, MLXIP, SPEN, PDIA3, ZNF106, HERC4, UBE3A, NUDC, CFLAR, ZNF770, KIAA0319L, EGLN2, ZDHHC7, RBM5, EPRS1, TENT5A, HDAC2, SAMHD1, CCR2, TXN, IRF2BP2, CD4, SIRPA, NDUFAB1, PSMA5, LRRC58, MBP, ACP1, SH3BP1, FAM78A, SORL1, CASP1, RREB1, HBA2, IREB2, MARCHF1, SH3BP2, SSR1, ATP6V1E1, GASK1B

Column: Table_1.xlsx-Table_S4-Unnamed_15
Caption: 1A  from GSE155698 (24). Based on canonical cell markers mentioned in Methods ( **Table S1**)  Click here for additional data file
Genes (195): ATP2B1, S100P, TAMALIN, NECAP1, NDEL1, LTB4R, DNTTIP2, HERPUD1, HMGB2, AGFG1, LRRC59, SRGAP1, PHLDA1, MAP1LC3B, ZBTB16, ERGIC1, CD93, PTPN1, PRSS12, G0S2, COX20, PMPCB, NDUFS4, TREM1, JOSD1, HIGD1A, LRRC28, LTBR, LRG1, PRKAG1, TMTC2, BUD23, UBE2M, MYL12A, EIF4H, CCNH, DUSP12, XBP1, DUSP2, UPP1, IFI35, NOL7, BTG1, NLRP3, ZFC3H1, SIK1, TSC22D3, IGSF6, PTMA, NR4A3, IL1R2, IGBP1, PFKFB3, RAB34, OSM, ARL2, SERPINB2, OS9, IL27RA, PFDN2, CXCL16, SAMD1, EIF4A3, PRDX6, MAP3K8, RBM15B, ZC3H12A, SNRPF, PRKAG2, SLC52A2, SELENOM, PER1, TUBB2A, BEX4, MAFB, LPCAT1, SLA, RTF2, METRNL, GK, MAT2A, BASP1, SAT1, MAP3K20, SLC7A5, IL18, JMJD6, SIPA1L1, TOP1, EREG, VPS37B, SFSWAP, TMEM158, PRMT9, THBD, OSTF1, NDUFB9, SELENOK, TRIM11, C5AR1, ZFP36L2, LIMK2, TGIF1, PDHB, AMPD2, FKBP4, PPIF, XKR8, CCL20, ASPH, PHC2, SNRPD1, TMEM14C, TOB1, UCHL3, FCAR, SAMSN1, VPS37A, CCNT1, STAT3, NGLY1, ATP13A3, FGD4, ATP1B3, DUSP5, NDUFB5, PNP, CYRIA, HAVCR2, HRH2, TRMT6, HBEGF, PLBD1, CYC1, AQP9, USP53, PGS1, FCER1G, FPR2, ITPRIP, RER1, GNG5, ATPAF1, CENPU, CEBPD, NUP58, CPD, SLC25A37, TNFSF12, CD164, NFIL3, SERPINB11, IRS2, PSMB6, APOBEC3A, POMP, MCTP2, PSTPIP2, SH3BP5, SERTAD1, CHD1, CCDC112, PTX3, INSIG1, ACSL3, VPS35, LDLR, TMCC3, NTPCR, PTRHD1, RGCC, FLOT1, CD55, EZR, H3-3B, WIPI1, SDC4, NUDT16, PNPLA8, LRRC8B, LYAR, ECD, RGS10, KLF4, UBE2S, PHACTR1, RAB20, TRIB1, PLEK, BCAS2, ANPEP, VDAC2, PAG1, SLC35D2, ELL2

Column: Table_1.xlsx-Table_S4-Unnamed_16
Caption: 1A  from GSE155698 (24). Based on canonical cell markers mentioned in Methods ( **Table S1**)  Click here for additional data file
Genes (1466): ELP5, TLR1, SAP30L, DMAC2L, CYTH4, ANP32A, ZC3H11A, CDA, RIOK3, SLC3A2, SECTM1, STX5, SIRPB1, BROX, CHCHD10, SIGLEC10, CCDC66, UCP2, TMED9, SFT2D1, TAPBP, NAA38, ORAI1, WBP1L, ORMDL2, EPM2AIP1, PA2G4, FCGR2A, DENND10, LSM3, CCDC88C, TOR2A, NECAP2, TENT4B, TPRKB, MTMR14, KMT2E, BCL7B, IFIT3, NKG7, UBE2R2, CYB561D2, MYO1G, LUC7L3, MAST3, WAS, DYNC1LI1, SMARCC1, GIGYF1, GTF2F1, CTBP2, NOP56, PIEZO1, MAP3K12, PRMT2IP, BTK, CARD8, SDC2, SERTAD3, RO60, FAM217B, MLLT1, MYO9B, TRAPPC6A, STK10, TNPO1, NDUFAF3, MAZ, SMARCC2, GTF2A2, PPIA, ARHGAP45, TMCO1, OAS1, EIF2B1, HCK, CDC40, TNFRSF8, CHPT1, AIP, B3GAT3, STK38, FERMT3, THOC7, TBC1D9B, PNKD, TBL1X, CSF1R, GMFB, MEF2A, PPP2R1A, ASXL2, PRKCSH, PRKAR1A, DEK, PURA, PAXX, ADAP2, SPSB3, SNX5, GNG2, SELPLG, ZNRD2, KPNB1, RFLNB, VPS53, SHKBP1, RUNX3, GRK6, DYNC1H1, DHX9, MARF1, TES, POLR3K, AGO3, RC3H1, ZNF703, CYBC1, KLHL24, PAIP2, HNRNPH3, SYPL1, KLC1, LAP3, RAB2A, HERC1, CDC5L, YIPF4, PSIP1, PLK3, PTPN9, KIF22, ZNF277, CWC25, CTBS, PILRB, GCNT1, ITPKB, MPV17, TIAL1, RALBP1, SPAG7, MATR3, FRG1, KYNU, HK3, EHBP1L1, GOLM2, MED10, SLIRP, DHX29, NBPF10, AHNAK2, CSNK1A1, RNF5, UBTF, CBX6, FGD2, SARS1, BTG2, CUX1, GGA3, CTSL, PDLIM5, LMBRD1, TLE3, PPIP5K2, GSTP1, NAPRT, PSEN1, IQSEC1, RNF24, MRPS21, FAM120AOS, TMEM50A, CDH23, ST8SIA4, DOCK2, DDX1, IFIT2, TMEM165, JMJD1C, TAGAP, FRAT1, NUP210, EVL, ZBTB18, USP3, PTPN12, ZNF215, RHOF, CD302, MCRIP2, SLC8A1, ADRB2, PLEC, RPA2, ING4, UQCRH, MRPL20, TCTA, RSRC2, RP2, TCF25, ZMAT3, SERPINB12, ACAP2, CBL, DNAJB6, IL10RA, RBIS, ILRUN, FAM117B, ITGAM, ARHGAP9, SVIL, LYRM2, CASP3, ECHS1, TPP2, DAZAP2, RB1, MAP4, TUBA4A, CD244, TRIM8, ARMC10, UTP3, PRPF38A, FBXO9, SUPT5H, COPS5, SZRD1, ALDH3B1, LY96, GID8, WIPF2, ALG13, RAB5A, MAPKAPK3, DOK2, TIMM8B, PSMB5, PRKAR2A, FLI1, RBM10, SNX1, ARF3, CAMK1D, ARRB2, OGDH, CTDSP1, NR3C1, RASGRP2, TRAF3IP3, UBE2W, STIM2, PHACTR4, SEC16A, MRPS5, YAF2, CD151, RALB, GIT1, EIF4G2, CDC42SE2, NUS1, UQCRB, PSMB4, TTC9C, ERICH1, RASSF1, SDHB, RAB29, TSTD1, VMA22, P4HB, NOP53, CAMTA1, ATF7IP, SRP9, RIC8A, CAPRIN1, CLIP1, CCZ1, LLPH, DNM2, TSNAX, BLTP2, CGGBP1, EIF1B, WAC, RRP12, CHD9, SELENOS, TAB2, MRPL10, GNL3, RAB21, UBE2G2, PTGES3, ARL8B, TMEM123, NDUFA2, SNX17, SP110, NAPG, EID1, SYF2, DYNLRB1, FBXO11, PLEKHO2, NHERF1, PUM1, IDH3B, TMEM9B, NUFIP2, HNRNPUL1, USP8, CHCHD5, NDUFB6, TFEB, DDX60L, RASSF2, FBXO33, TMEM14B, ARL8A, CDK19, ITSN2, LCP1, TXNL1, SNX13, RABAC1, TAGLN2, CTDSP2, PSMD9, NPTN, COMMD7, SLC35E3, MR1, PPM1G, APPL1, STAT2, NIN, RAB6A, MRPL23, PSMB2, INIP, EIF1AX, MFNG, DPH3, PTDSS1, MED15, AFTPH, AGTPBP1, TPD52L2, ELOF1, TMT1A, FGR, DDX52, SLC25A11, LACTB, SNX14, TLR4, CD86, OXSR1, DHRS7, RARA, YWHAE, KARS1, SLC30A1, FOXO1, UBR5, CBR1, RAPGEF1, STT3B, PWWP2B, PTK2B, ARHGAP25, C1orf52, RAB37, TAP1, ARHGEF2, SAMD9L, S100A10, EEA1, ATM, ISCA1, SKP1, SH2B3, SLC43A2, NEURL1, PPM1A, TMED10, CACUL1, MAPK1, RWDD4, MZT2B, FAM204A, MKNK1, PLEKHA2, RUFY1, ANAPC5, TNIP2, ENY2, CDK6, ATG12, ITGA2B, TMEM219, SCAF4, TMEM141, ARPC4, TM2D2, KRIT1, MED17, CDK2AP2, PPA2, SIGIRR, DLD, CAPZA2, OTUB1, IFT25, SMARCA5, SASH3, TUG1, UNC119, PARL, SMC4, GDAP2, TMEM127, PAPOLA, PCMTD1, HLA-DMA, ITPRID2, TRADD, WNK1, CYFIP1, ZFHX3, LBR, CYB5R3, HNMT, TRA2A, RSL24D1, CAPN1, IRF2, STK4, ABR, ATP6V0E1, DNASE2, DENND5A, TMOD3, HYCC2, NDUFB3, C16orf54, MRPS10, LILRB3, BCCIP, CTNND1, TOR1AIP1, ARL14EP, ZEB2, DYNC1LI2, TBC1D15, PKN1, SF3B2, SYMPK, SSH2, RPIA, NDUFC1, ME2, CCM2, GNA13, MICU2, ACO2, NOC2L, MTHFD2, CCT7, SRSF10, NRDC, RABL6, SOX4, SNN, JKAMP, RBM22, TNFSF13B, LRRFIP1, NNT, ZC3H4, ZC3H15, DEDD2, UPP1, NDUFB2, ESD, PGGHG, HIPK3, PCGF5, SKIC3, SNAPC3, SEL1L, IFNAR2, NUDT22, CCT4, MAP3K21, SMARCA4, GNAQ, CHMP5, VPS4B, ZNF148, ELOC, GNAI2, SLC35A3, MIER1, TEX264, KIAA1143, CHMP4B, NBPF14, CSGALNACT2, ASH1L, OTULIN, JUP, PRDX4, TMEM11, PSMD8, COPS8, CNOT6L, YIPF3, SRSF9, RBM23, MRPS33, C1QBP, ATF7, YTHDF3, ANXA4, IDS, RING1, NCOA2, ZMYM6, MAP3K5, SCRN1, LARP4B, PSMC1, C1orf35, SMC1A, ATXN1, ZNF644, SENP6, PSMD13, ZC3H7A, LSM6, TBC1D22A, HIPK1, ATP6AP2, SEC62, ADA2, PPP1R7, CALM2, MPDU1, ACTR10, REX1BD, RHOT1, EMC3, PPP6C, LARS1, CBX3, OSER1, PITPNM1, CRBN, TMEM131L, HNRNPA3, LNPK, ILK, GLRX2, RXRB, ITGA5, TMED7, PSMA4, YWHAZ, ATF6, RNF181, RAB31, SMIM7, ZC3HAV1, RGS12, LSM14A, SCIMP, SEC24C, RBMS1, GLRX3, DCP2, MGAT4B, DNAJC5, ATP5PF, TTC1, RPP25L, MRPS18B, HAX1, ATG3, VPS51, CYSLTR1, HSD17B11, STK11, CCNDBP1, TXNDC15, TET2, PPIG, CDIPT, MXD4, MYL6, TANK, PLAGL2, UBXN4, SP3, C1GALT1, ZNF800, RESF1, ZFTRAF1, MRPL21, RELT, MRPL22, BLOC1S2, CCT2, TBC1D10A, AGPAT2, CPNE1, CCAR1, ZBTB7A, UBE2K, SAC3D1, DHRS4L2, FGFRL1, CSF2RA, GHITM, COPS3, PPM1L, CHRAC1, SUMO3, CREBBP, SPG7, ANKRD10, WAPL, SF3B1, XRCC4, UQCRC2, EIF4EBP1, SNX18, FLNA, RNPS1, ZNF451, ETNK1, UBE2I, TMED2, MCTP1, RAB32, TOLLIP, IFT57, SHOC2, ABTB1, MARCHF7, HADHB, KLHL28, TCEA1, VIM, PTTG1IP, DOCK8, CKB, JAK1, EIF1AY, PPM1M, NRBF2, HDAC5, LARP4, TIAM1, PELI1, MBD6, TMEM183A, ERGIC3, HMG20B, MTSS1, CBFA2T3, BATF3, MAN2B2, GCH1, BUB3, NONO, DDX5, ZYX, CCDC107, CSNK1G2, FOXO3, PDLIM2, ELOA, PNISR, GPAA1, PAN3, NCAPG2, RICTOR, ANKRD13D, COLGALT1, COPZ1, PIAS1, TSPO, LPP, SELENOH, THRAP3, SEC11C, MRPL27, TMUB2, KHDRBS1, ITPRIPL2, PRP4K, CYP1B1, TMEM50B, KANSL1, MED4, INPP5D, MTCH2, RGS21, LSM5, FBXO7, UBE2A, CNPY3, SUMO2, CCT8, MX2, DDX60, LILRA3, NCOA3, RPN2, UNC93B1, PPHLN1, SLU7, TMEM208, PSD4, COX4I1, SESTD1, CDK12, SNU13, GNB2, PILRA, FMNL1, COX19, ING2, TRIM27, HNRNPU, EXOC7, HAL, MSL1, DCAF7, DCLRE1C, XRN1, MXD3, CERK, SVBP, CLPX, FDPS, ZBTB38, RAP1GAP2, PAK1, RALY, PEPD, THYN1, CCT6A, UBXN11, RBX1, PSMD12, MTCH1, TREX1, MRPL18, ELMO2, POLK, NCK1, PPM1F, COPS9, ZMYND8, SESN3, TMEM167A, S100Z, ABCF1, SLC35E1, SP140L, COMMD4, SF3B5, ZBTB7B, ATP5MF, UFD1, DNAJC15, TRIM13, RIF1, AP3B1, SLC12A9, TOP2B, ARRDC2, ATP6V1B2, RYBP, NCKAP1L, ICAM4, ZHX1, PLEKHJ1, BIRC2, RCOR1, ARPC1A, SNAP29, WBP2, ADGRE2, PDCD7, YPEL2, NDUFA1, UBE2J1, MGLL, UPF2, PSMD4, ADAP1, RAB8A, PLCB2, GGPS1, PSMC4, ATXN7, KTN1, CEP170, MPP1, ARGLU1, UBR4, TNKS2, AZI2, TRAF7, YPEL5, GLG1, DCPS, VPS13C, NRIP1, CSNK2B, CCNK, OGT, PRKACA, GIMAP2, MRPL51, RBCK1, RAP2C, APOL3, OSBPL11, RAB22A, ERLEC1, DCUN1D1, PPP4C, DPEP2, PARVG, RAB14, NPEPPS, COMMD10, COA3, DCAF10, PLD4, ABHD17A, PCYT1A, ALDH16A1, SCP2, RWDD1, MED8, TXNDC9, GABBR1, NSA2, COQ10B, STX16, DNAJC11, NT5C2, SULT1A1, SNRPD2, PDS5A, PBX2, IRAG2, BRD4, NCOR2, ADPGK, VPS26A, MRPL40, TRIOBP, SLC24A4, GOLGA2, ITPK1, PMVK, SLC25A24, GPATCH8, SELENOF, RNF187, PSMC6, MED29, USB1, ZC3H13, METAP2, FAM50A, GXYLT1, EP300, KIAA0930, ANKRD44, EIF5A, FYTTD1, PCF11, DMTF1, TRAK1, CEP350, MMADHC, ABT1, MAP2K2, TM9SF4, SEPTIN7, PPM1N, PRCP, DGCR6L, CTDSPL2, RGS18, ATP11A, EIF4EBP2, VPS4A, USP32, ZNFX1, TNFRSF1B, PPP2R2A, PSMC5, MAGOH, PDIA4, TMC8, GLE1, EVI2B, ESYT1, DNAJA2, MRPL12, ADK, IDH2, CHD6, SNRPA, PDCD10, DHX8, RSF1, KLHDC3, ARLN, RAB35, DNAJC13, MICU1, TAF15, MTMR11, THEMIS2, PRPF38B, PIK3C2A, PTAR1, RASA3, SLC25A36, BCAP29, COX17, COX5A, PNKP, RFK, RANBP1, PGK1, MAD1L1, S1PR4, SMU1, LILRA2, TIMM13, VPS36, TKT, SNRNP70, SLCO3A1, ORMDL1, SPAG9, ZNF593, ETFB, C1orf122, FAM110A, SLC31A2, TTC17, CSF3R, PNPLA2, MRPS28, CALCOCO2, SDHC, RAB11A, AKR1A1, M6PR, KPNA6, FLII, PTGER4, UBB, CALR, SKAP2, ARRDC1, POLR2F, MBOAT1, HSH2D, MAF1, UBN1, TRIM33, MTHFR, LIMD1, CHMP2B, SMARCA2, SRRM1, CKS1B, HEG1, PPTC7, CTR9, SIPA1, HVCN1, ABHD3, TSN, NFAT5, MRPL14, SLC25A1, CLEC7A, HNRNPUL2, DDX17, CD2BP2, PUM2, WDR45, UVRAG, CALHM2, RAB8B, TBCC, UXT, SOS1, SNRPC, MRPL33, INPP4A, ZFR, HERPUD2, CHTF8, EAPP, SMAP1, MAP3K3, KIAA2013, PIH1D1, MCUB, KMT5B, SEC13, DGLUCY, ARHGDIA, KIAA0232, COPA, RAB11FIP2, COQ8B, CMTM6, RAE1, POLR2I, BRWD1, MAP3K7, SUGT1, TRIP11, HPCAL1, TMEM160, BCL7C, GPSM3, IK, HMGXB4, GNB4, KCMF1, RPAIN, KLF11, ARHGAP27, RAB5C, SLC25A31, DOK3, HEXD, MARCKSL1, SCLT1, CNOT8, RBM33, EVI5, CLCN7, COPS4, CHMP4A, VSTM1, TRAPPC1, SULF2, EMILIN2, CMTM3, EIF6, SPI1, ZMIZ1, RHOT2, CDK5RAP3, PLCG2, CDC42SE1, HTT, TUBB1, RNF144B, KPNA4, CLINT1, AKAP17A, WDR11, NDUFS2, MRPS18C, PJA2, PITPNC1, DSTN, FAM120A, CAPZA1, FAM13B, PDS5B, CORO7, TMC6, IVD, P2RX1, MCM7, ANAPC11, CORO1B, ATP5PB, ERC1, BNIP3L, RBMX, NASP, SMC5, PSMD7, MSRB1, CHST2, NBEAL2, RBBP4, TUFM, RNMT, MARCHF6, ASCC3, ACOT13, EIF5B, MAPRE2, MAPK14, FIBP, ENSA, VHL, SYTL1, ZDHHC12, FRAT2, CDC123, ADNP, RCSD1, KHNYN, YPEL3, SLC66A3, ASPSCR1, IRAK1, EPRS1, GBP5, LYPD2, MROH6, GNGT2, KAT8, ATG4B, IGF2R, ULK2, SOS2, PRPF40A, NSMF, NCOA1, CWC15, NEDD9, PBDC1, MBD2, MBOAT7, TACC1, PPP1R2, POLR2K, ZNF638, TTYH2, PEX2, PYURF, SERTAD2, THOC5, UBE2Z, RBM6, HSPA8, SURF1, JAK3, PSMC2, DNAJC7, MKRN1, AKNA, WARS1, PRKCB, CLEC4A, DNAJC2, GRB2, DAD1, BCL10, BAG5, TRPC4AP, HNRNPC, MCOLN1, GLIPR2, ARHGAP30, RNF44, EIF2AK4, NDUFA10, TDG, SAFB2, LRPAP1, SORT1, BZW1, THOC6, RASAL3, H2AJ, CMTM7, STK17A, CFL1, JADE1, PARP1, PCBD1, ASL, MAN1A2, TPPP3, PTAFR, MYDGF, DOCK5, ARL5A, CD79B, RARS1, CCDC47, GRAMD1A, GGNBP2, TNFRSF1A, CPT1A, DPYSL2, FLYWCH2, ATP5PO, WBP11, RPRD1A, ATP5F1A, STK25, MTDH, S100A6, CEMIP2, TM9SF3, SP100, GAPT, PSMC3, PSMA3, PPP4R3A, SREK1, TTC14, UFM1, FLOT2, ITPR2, TMPO, PABPN1, EFCAB14, GPR155, SNRPD3, PTGER2, TM2D1, ZNHIT1, TASL, DNAJB12, FBXW5, CUEDC2, CHD4, TIPRL, KDM1B, MED23, OAS3, PDIA6, NDUFA11, ARF6, EGLN1, JARID2, PTPN2, RAF1, ATP5F1C, ZNF33A, TNK2, MKLN1, RPA3, NDUFS7, GPCPD1, HDAC10, STUB1, ASAP1, CSRP1, GLOD4, POLR1D, RETN, FBRS, STAT1, TIMM17B, HECA, PGD, RNF149, PHF12, BNIP2, ACIN1, ATXN2L, NDUFB4, FKBP15, HBP1, ADA, HACD4, RTCB, ARAP1, PPP1R18, ARMC1, U2SURP, PAFAH1B2, SELL, RTF1, SLAIN2, TMX4, NQO2, FYN, KRAS, SNW1, RSRP1, KDM5A, ANKRD13A, MDM4, PPCS, RAP1GDS1, NEMF, TNFSF10, CNDP2, BRK1, ACTN4, ERP29, MED13, STK24, ZCCHC2, CCDC93, SCAMP2, RETREG3, MOB4, NANS, CSNK1D, PHC3, AGPAT3, AGPS, TSR3, STAG2, HNRNPH2, USP47, SRA1, MPC1, SRCAP, SGTB, CAST, INSIG2, VCPIP1, DGUOK, MLX, CNBP, ADGRE1, POLE3, POLR2E, VAMP2, PPP1R17, ITGA4, CFD, GOSR1, UBA52, SUZ12, RABEP1, STAU1, TMEM134, CHORDC1, SLC44A2, DGAT1, LMAN2, TTYH3, BLVRB, EIF2B4, PNN, TPR, CAPN2, FNTA, CCSAP, MTMR6, DDX50, GSTO1, HNRNPM, HMGN3, AP3D1, RBM3, ESF1, SIRT7, POLR3GL, SEPHS2, B3GALT4, CEPT1, TAOK3, ABCC3, STX10, ITGB1, KIF5B, AURKAIP1, CASP4, BORCS7, PHKB, CYB5R4, RHOC, CHURC1, IDH3G, EIF4G1, KDM4C, RIN2, STAT5B, NUMB, SFMBT2, LENG8, ERCC1, UBA1, MRPL16, BAX, DENND3, QDPR, PFDN4, CISD3, MDH1, SLC27A3, ATF4, NAP1L4, NADSYN1, SPCS1, SLC6A6, SSU72, KDM2A, FKBP2, PTGR3, CUL3, SDHAF2, IKBKB, UTRN, DECR1, MID1IP1, DR1, RECQL, OPHN1, CHD2, FXR1, SREK1IP1, NXF1, CDC37, NRGN, HNRNPR, DNAJC3, REEP5, PDPK1, VPS26B, CEP57, BECN1, SLC30A7, KMT2A, FAM89B, ADD3, TRPV2, RNF167, SH3BGRL, NUDT1, KIN, GIT2, NUBP2, HELZ, CSK, GCC2, ZNF655, CHCHD1, LARP7, LILRB1, TBCB, CWF19L2, NAA20, CNN2, TRMT112, TLR8

Column: Table_1.xlsx-Table_S4-Unnamed_17
Caption: 1A  from GSE155698 (24). Based on canonical cell markers mentioned in Methods ( **Table S1**)  Click here for additional data file
Genes (773): DUSP21, PFKL, CCDC57, PLEK, SUB1, DDIT3, RRP36, LPGAT1, UBL3, TMEM192, TBPL1, VAMP5, CNOT11, RNF7, VCP, GPATCH2L, NEDD8, C11orf21, VAV1, EIF2S2, AIMP2, MRPS25, MKNK2, PCBP3, ATP5F1D, FAM162A, NUBP1, MERTK, PRR7, BTN3A1, L1TD1, PSMD11, IMPA2, EIF3J, QTRT1, GALNT1, STXBP3, KGD4, RILPL1, SAMTOR, TMEM147, EGR2, ITGAE, KIDINS220, MRPL54, COPE, SBF2, LRP1, PDHA1, SUCLG1, CNN3, CEBPZOS, METTL26, MACF1, PIGK, CARHSP1, EI24, HIRA, UAP1, WDR47, MRPL43, PRNP, CBLL1, RBM12, FUS, JAKMIP2, ZBTB11, TUBA1B, C1QC, UXS1, PPP1R10, SNRNP25, TOMM20, WTAP, RAB11FIP4, TMEM260, CD53, ZFAND6, IFNGR1, PHYKPL, MTMR1, UBE2V2, LAMTOR4, LMF1, MED1, ATG4C, PNPLA6, FAM3B, IQGAP2, UBALD2, C11orf58, THBD, FKBP8, CHLSN, MRPL3, TAX1BP1, SUCO, RAP1B, TOPORS, RMND5A, PKN2, CAB39, PSMD14, GTPBP4, CD7, WASL, CNIH4, TBC1D10C, MAP3K11, TESMIN, NCOA5, SIK3, DDOST, CCDC85B, NKAP, MANBA, COXFA4, TIMM22, HSPA5, MCRS1, METTL9, PCNP, GNLY, ZNF611, SLC25A25, SLC33A1, JAGN1, METTL25, PIGB, TBC1D14, BTF3L4, TSG101, VPS39, ACSL5, ANXA11, BRD3, STRAP, SERINC3, TFR2, DDX24, SSB, SATB1, PDP1, THAP5, SIN3A, DBP, TIMM44, SSR2, TOMM22, CPVL, MTA1, FAM227B, VPS54, HSBP1, NDUFB10, RBM28, C9orf78, UBQLN1, PCBD2, RAB5B, KNOP1, SF1, PIK3CG, NUDCD3, OAZ2, SCO2, PHTF2, DBNL, OFD1, CISD2, PRF1, SUMF2, EIF4ENIF1, SLC75A1, DCXR, XRCC6, INTS12, SH3KBP1, VPS45, ANTKMT, ABHD11, SIDT2, LRRK2, ATXN3, ZNF71, RNFT1, SAFB, TMEM259, MARCO, CYLD, HEBP1, MBTPS1, SPHK1, PEX16, TONSL, HECTD1, CCDC77, NAPA, PNRC1, SURF4, CCDC97, HOPX, EXOC3, ZNF626, ARHGEF7, SLTM, BRI3, WDR27, PTGIR, RBM42, TLE5, RNPEP, HSD17B10, SRSF11, FBXO6, DDA1, MYD88, MRPL52, RAB27A, LYPLA1, SARAF, UQCR10, GLB1, TMF1, ADORA3, TUSC2, MBD4, LILRA5, NACA2, USP33, TBXAS1, NSUN3, EIF4B, CNOT1, HLA-B, APH1A, ELP1, ARHGEF1, TBCD, OSTC, NCAPD2, RTN1, RIPOR1, IFI30, GZMB, CEACAM3, OXR1, TRIP12, KCTD5, DYNC1I2, PFDN6, HDGF, ADI1, ADM2, IMP4, SPINT2, BANF1, PDCL3, FSAF1, PEX11B, EPS8, SPCS2, OSCAR, TARDBP, EFTUD2, VPS52, PPP1R11, DTX3L, PABPC4, ZNF276, CACNA2D4, PDE8B, HGF, MAP2K3, JOSD2, C19orf25, BUB1, ADSS2, SESN2, SLA2, MAPK8, MICOS13, PMF1, SH2D3C, EMC10, NDUFAF4, KCTD10, KRABD5, SLC35B1, PLEKHA8, ATF6B, UGGT1, ZFPM1, CBX1, WDR5, GAS7, LCP2, SLC12A6, JMJD8, NMT1, CCSER2, MGRN1, XIAP, BST2, MED16, ATG13, ARF5, HEBP2, ZNF503, ATG9A, SNRPA1, HAGH, CD37, GUK1, ZFP91, RNF166, NFX1, MTX2, PAK4, LTBP3, MTFR1, C1QA, FZR1, NARS1, VCPKMT, DAP3, SMAD2, GAB3, RAB18, LILRA1, DENND2D, CCDC149, ZSWIM6, WHAMM, GORASP2, TMEM107, COMMD8, MEMO1, LY86, FAAP20, PIN4, KDELR2, RPP14, TP53I13, MCTS1, OXA1L, SNUPN, VNN2, HM13, ANXA5, FFAR2, MESD, ARAP2, RAC1, CARD16, HNRNPU, WIPI2, SLC36A1, RPA1, MLH3, DNAJC8, GSPT1, MMP24OS, TNIP1, MAP7D1, PHB2, GNB1, R3HDM2, CCNL1, JTB, RERE, DDRGK1, FEM1B, TIMM9, EIF4A1, COA5, EPS15, DDT, CEP78, TAF10, POLR2A, ST3GAL5, UHMK1, CEP85L, RIN3, GTF2H5, BAG1, ACAT2, SPAST, BLOC1S6, RDH11, MIF4GD, FXN, SELENOW, LRRC57, RTCA, SNX6, ZFPL1, SUPT4H1, TCAIM, RRP15, YIPF6, PSMA7, C2CD5, PDCD2, SNX11, FOXN2, ZNF12, ASCC2, CYBRD1, PPIB, CARS2, MAPK3, ARL4A, CHCHD4, TGFB1, PSME3, POM121, ERG28, DOP1B, GLT1D1, TTC31, GALNTL6, SNX3, SMPDL3A, CASD1, ZNF292, AKIRIN2, CAMKK2, COX7A2, CCNG2, ZUP1, ACOT9, ALOX5AP, ZNF326, DPM1, CASP8, USP15, CXXC1, AP2A1, SLC37A1, RNF19A, UBR7, PTEN, CD101, CDV3, ABCB7, TMEM80, ELMOD2, MRFAP1, RSAD1, CTNNA1, TANGO2, SECISBP2, ITLN1, CD52, FAM169A, ANAPC16, RNASEH2C, SCFD1, TBC1D5, TSLIG3C, PDXK, ACLY, DCAF11, APC, SPOP, TNRC6A, UBE2F, CLN8, SKAP1, XTBD1, TNFRSF4, DDX18, TANC2, CTSH, PTPRCAP, CNTLN, HMGA1, LAGE3, PAQR7, MBTD1, SNRPE, YWHAQ, XPO6, HUWE1, DLST, NPRL3, LTB4R, RRP7A, DIDO1, LYSMD2, TAOK1, RUVBL1, ATP5MC2, GET3, CS, ZNF684, LAMTOR3, ERP44, NOP58, IRAK3, PHB1, EIF3I, NT5C, MAP4K2, SPG11, GPR180, SPPL3, IER5, CYP4F3, GRK2, DCTN3, GTPBP1, TRAPPC3, NDUFB7, HTATIP2, DALRD3, RUNX1, FAM3C, MAML3, TXN2, TMBIM6, RANBP2, OGFR, BLVRA, NLRP11, GATAD2A, ATP6V1C1, HNRNPL, FAM133B, PPCDC, COMMD6, SEPTIN11, MITD1, RBM45, HERC5, AKT1, DICER1, CDKN2B, CHCHD7, KIAA1328, METTL5, MEGF8, DRG2, DNPH1, CCNT2, ITGA6, OCIAD1, MRPL32, UBE3C, HNRNPA0, ZDHHC3, PDK2, ZBED11, VOPP1, MDH2, H2AZ1, UROS, TSSC4, GZMA, LRIG2, SLC39A1, CUL4B, SPATA13, SIVA1, PRPSAP1, ACYP2, EMC8, CEP63, ANKRD26, PLIN3, UBA2, ZCRB1, HK1, NDUFS3, MLF2, BBLN, LARP1, RBM47, TMEM179B, MMS19, CTNNB1, MIEN1, MRPS12, RNF126, MRPS16, ARPC5L, RIC1, NCF2, UBE2E3, TMEM248, ARMC8, EEIG2, NDUFB11, IL16, PUF60, NMRK1, KCTD20, DNM1L, VPS29, VAMP4, RUFY3, SLAMF7, PTPN11, ADAM17, PPP2R3C, TSC22D4, ERI2, SAMD8, E2F3, KLHL27, NXT1, POLR3C, PCNX1, NEK7, CD46, EIF2S1, RTN4, TMEM116, VAMP8, SH3GLB1, RAB3D, PMM1, SERPINA1, RUVBL2, TTC7A, SYNCRIP, GIMAP6, CAMK1, TSPYL1, NCBP2, SNX20, TMEM243, INTS2, SNAPC4, PSMA1, SIRPD, GSE1, LAMTOR5, TRIM69, IMMT, USP4, GYPC, SRSF1, GMIP, PPP1R15B, ANAPC13, PDE8A, SHPRH, SLC20A1, XRN2, CLNS1A, TMEM170B, ALDH2, YTHDF2, CORO1C, TRIM14, MEX3D, REST, LSM1, CANT1, MGST3, GCNT2, PLAAT4, PLP2, MSL3, SRSF7, VAMP3, UBE2L3, MS4A4A, PIP4K2A, PSMB7, SAV1, GTF2B, NME3, FYB1, NDUFA13, RNASEK, HIF1AN, NUMA1, RTN3, RAB4A, RBM17, TAF4, XYLT1, CCDC28A, MAPKAPK5, ZSWIM7, SLFN11, ADAM10, OARD1, TOX4, UBE2D3, COMT, VKORC1L1, XRCC5, SETMAR, MACROH2A1, PDK4, GPBAR1, TCHP, AIMP1, PDE12, PAPSS2, SUPT7L, NACC2, SDHD, HIBCH, MRPS11, PRR14L, SUMO1, ATAD5, ITM2B, ZSCAN22, COX8A, NIPSNAP3A, NFRKB, CTSZ, UBE2D2, BST1, TRAPPC4, TMEM203, XPC, APBB1IP, KDELR1, RAD21, ALKBH5, CHCHD2, HSF1, SRBD1, SH3YL1, FCGRT, MYOF, RNF10, CMBL, VKORC1, ZC2HC1A, SRPK2, PHF10, FEN1, GK5, ANKRD50, LTB, RABGGTB, KLHL18, AKAP8L, GIGYF2, CAMLG, MRPS23, IGFBP7, CPSF3, ZBTB26, ARHGEF10L, NOB1, FGFBP2, LSM2, CUL5, PHF20L1, MYO5A, MRPS35, DIAPH1, SMG6, EPN1, VAPA, ICAM2, NADK, DGKA, RAB40C, ZNF324, ANKRD11, TMEM106B, HMGN1
